Source: Rummagene, which extracts columns of genes from supplementary tables. Genes are given as human symbols even where the study used another organism, and not in the table's order.

Genes (5): ANKRD55, CHST9, LYZL1, PDK3, SP4
Column: 12911_2020_Article_1223.nxml--Upstream
Caption: plots of the posterior probability of inclusion from the proposed algorithm (BVSe) for the **3**  Rankings of individual SNPs in the WHI Clinical Trial and Observational Study SHARe among Hispanic American women in the WHI (n=3169). Results from the following analyses are reported: (1) The proposed BVS approach (BVSe); (2) BVS assuming perfect tests (BVSperfect); (3) univariate (SNP by SNP) analysis assuming a Cox PH model; and (4) univariate analysis adjusting for error in self-report (icensmis). Each analysis simultaneously adjusted for the top two principal components to account for population stratification. SNPs are ordered from most (rank= 1) to least important (rank >1000) with regard to their association with time to incident type 2 diabetes. Ranks >1000 are denoted by −CTNNA2TRIM29MACROD2OCA2PARD3LOC101927196GPC6SHISA9

Genes (7): CTNNA2, GPC6, MACROD2, OCA2, PARD3, SHISA9, TRIM29
Column: 12911_2020_Article_1223.nxml--Intron

Paper: PMC7487595
